Paper: PMC9353172
Gene lists read by software from the paper's tables and supplementary files (Rummagene). Names were converted to human gene symbols, whatever the organism studied; row order is not kept.

Column: fendo-13-923475.nxml--Melanocortin_receptor
Caption: vertebrates. These receptors can be differentiated based on their tissue distribution and ligand affinity (**Table 2**)  Melanocortin receptors and their ligand selectivityMC1RMC2RMC3RMC4RMC5R
Genes (5): MC1R, MC2R, MC3R, MC4R, MC5R
